Paper: PMC13778701
Gene lists read by software from the paper's tables and supplementary files (Rummagene). Names were converted to human gene symbols, whatever the organism studied; row order is not kept.

Column: v1.xml-TABLE_1-Binding_protein
Genes (8): LRRK2, CDKL5, DYRK1A, RNF166, YTHDC1, ULK1, TRIM21, ZDHHC19
